Paper: PMC13669230
Gene lists read by software from the paper's tables and supplementary files (Rummagene). Names were converted to human gene symbols, whatever the organism studied; row order is not kept.

Column: v1.xml-TABLE_8-Genes
Genes (22): ADIPOQ, AGER, BAK1, BANF1, CD84, CENPC, ERAP1, GRK4, ILRUN, ITPR3, MAST2, MICB, MLXIPL, NPC1, RTN4, SKIC2, SNX31, SPTA1, TBL2, TRIM26, TSLP, ZSCAN31

Column: v1.xml-TABLE_9-Genes
Genes (25): C10orf62, CDC25A, CLNK, ESPNL, EXTL1, FAM153A, GNA15, GPRC5A, GYS2, IP6K3, LINGO4, MYRFL, NAALAD2, PAX9, PCDHA2, PRAP1, RMI2, RNF122, SLC25A41, SLC6A19, TDRKH, TNNI3K, USP6, WNT10B, ZNF215
